Gene lists read by software from the paper's tables and supplementary files (Rummagene). Names were converted to human gene symbols, whatever the organism studied; row order is not kept.

Genes (7): ACE, F5, HMOX1, KL, MTHFR, NOS2, TGFB1
Column: v1.xml-Table_3-Gene

Genes (6): ACE, F5, KL, MTHFR, NOS2, TGFB1
Column: v1.xml-Table_4-Gene

Paper: PMC3328616
